Paper: PMC9992371
Source: Rummagene, which extracts columns of genes from supplementary tables. Genes are given as human symbols even where the study used another organism, and not in the table's order.

Column: 41598_2023_Article_30413.nxml--Description
Caption: performed a correlation analysis between PCOLCE and related genes, and immune cell markers (Table **1**)  Correlation analysis between PCOLCE and related genes and markers of immune cells in TIMERCorCD8 + T cellCD8BT cell (general)CD3ECD2B cellCD79AMonocyteCSF1RTAMCD68IL10M1 MacrophageIRF5PTGS2M2 MacrophageVSIG4MS4A4ANeutrophilITGAMCCR7Natural killer cellKIR2DL3KIR2DL4KIR3DL1KIR3DL2KIR3DL3KIR2DS4Dendritic cellHLA-DQB1HLA-DRAHLA-DPA1CD1CTh1ITGAXTBX21STAT1IFNGTNFTh2STAT6STAT5AIL13TfhIL21Th17IL17AFOXP3CCR8STAT5BTGFB1T cell exhaustionCTLA4LAG3HAVCR2GZMB
Genes (42): KIR3DL3, IL17A, CD8B, IL21, CD1C, FOXP3, KIR3DL2, CD79A, IL10, STAT5B, TGFB1, VSIG4, KIR2DS4, HLA-DRA, PTGS2, ITGAX, CTLA4, GZMB, STIM1, MS4A4A, STAT5A, CD68, CSF1R, KIR3DL1, KIR2DL4, STAT6, IL13, CCR7, STAT1, TBX21, TNF, CD2, HAVCR2, CCR8, IRF5, HLA-DPA1, HLA-DQB1, CD3E, ITGAM, KIR2DL3, IFNG, LAG3
